Paper: PMC11126041
Source: Rummagene, which extracts columns of genes from supplementary tables. Genes are given as human symbols even where the study used another organism, and not in the table's order.

Column: viruses-16-00771.nxml-Table_4-Unnamed_8
Genes (7): KRT26 KRT77 KRT14 KRT72 KRT82 KRT3 KRT9

Column: viruses-16-00771.nxml-Table_5-Unnamed_8
Genes (5): KRT9 KRT10 KRT26 KRT14 KRT7
